Gene lists read by software from the paper's tables and supplementary files (Rummagene). Names were converted to human gene symbols, whatever the organism studied; row order is not kept.

Genes (316): A1CF, AAMP, AARS1, AARSD1, ABCF1, ACO1, ADAD1, AEN, AFF1, AGFG1, AGO1, AICDA, AKAP13, AKAP8, ALKBH8, ANG, ANGEL1, ANKHD1, APEX1, ARPP21, ASCC3, ASH1L, ATG16L1, ATXN1, ATXN2, AUH, AZGP1, BAZ2A, BCLAF1, BTRC, BUB3, BZW1, C2orf15, C6orf52, CALR, CAPRIN1, CARHSP1, CARS1, CAVIN4, CCAR1, CCNC, CDC40, CDK10, CDK5RAP1, CELF1, CIRBP, CLK1, CNBP, CNOT7, CPEB1, CPSF3, CPSF4, CPSF6, CRYZ, CSTF1, CSTF2, CTIF, CWF19L1, DAZ1, DAZAP1, DCP1A, DDB1, DDX17, DDX19A, DDX20, DDX21, DDX23, DDX28, DDX3X, DDX60, DHX15, DHX36, DHX38, DIMT1, DIS3, DNAH1, DNAJC12, DNAL4, DNMT3A, DUSP11, DZIP1, EEF1A1, EEF1B2, EEF2, EEFSEC, EIF1, EIF1AX, EIF2AK1, EIF2S3, EIF3C, EIF3I, EIF4A1, EIF4B, EIF4E, EIF4G1, EIF5A, ELAVL1, ENDOG, ENOX1, ERI1, ERN1, EWSR1, EXOSC4, EXOSC7, EZH1, FAM120A, FARS2, FASTK, FBL, FBXO17, FMR1, FRG1, FUBP1, G3BP1, GAPDH, GCFC2, GNL1, GNL3, GPATCH8, GSPT1, GTPBP1, GTPBP10, HABP4, HARS1, HDGF, HELZ2, HEXIM1, HNRNPA0, HNRNPC, HNRNPF, HNRNPK, HNRNPL, HNRNPM, HNRNPU, HSPBAP1, IFIT1, IGF2BP1, ILF2, INTS6L, IPO13, IPO5, IPO7, JAKMIP1, KAT5, KHDC1, KHDRBS1, KTN1, LARP1, LARP4, LARP7, LCMT1, LIN28A, LONP1, LRRFIP1, LSM14A, LSM6, LUC7L, MAGOH, MAZ, MBNL1, METAP2, METTL25, METTL2A, MEX3A, MKRN1, MOV10, MPST, MTPAP, MTRF1, NANOS1, NCBP2, NFX1, NONO, NOP2, NOVA1, NPM1, NR0B1, NSUN5, NUDT16, NXF1, NXT1, NYNRIN, OAS1, PABPC1, PABPN1, PAIP2, PAPOLA, PARN, PARP1, PARP11, PARP4, PATL1, PEBP1, PEG10, PIWIL1, PNRC1, POLR1B, POLR2A, POLR2J, PPARGC1A, PPIA, PPIB, PPP1R10, PRDX1, PRKRA, PRPF19, PRPF40A, PSMA1, PTGES3, PUM1, PURA, PUS7, QTRT1, R3HCC1, RANBP17, RANBP2, RARS1, RAVER1, RBFOX1, RBM10, RBM11, RBM14, RBM15, RBM23, RBM24, RBM26, RBMS1, RBMX, RBPMS, RC3H1, RCL1, RIGI, RIOK1, RNASE11, RNF113A, RNF17, RPL10, RPL22, RPL26, RPL3, RPL36A, RPL39, RPL7, RPP25, RPS17, RPS27, RPS4X, RPSA, RPUSD3, RRP1, SAFB, SAMD4A, SCAF4, SECISBP2, SETD1A, SIDT1, SMAD1, SMN1, SNRNP35, SNRPA, SNRPB, SPATS2, SREK1, SRPK1, SRRM2, SRSF1, SRSF10, STAU1, SUGP1, TAF9, TARS1, TCERG1, TDRD15, TENT2, TENT4B, TENT5A, TEX13A, THUMPD2, TIA1, TLR3, TNPO1, TNRC6A, TOP1, TOP3A, TRA2A, TRIM21, TRIM25, TRIM45, TRMT10B, TRMT2A, TRUB1, TSLIG3A, TXNL4A, TYW1, U2AF1, U2AF2, UBA1, UBA52, UBAP2, UNK, UPF3A, UTP14A, VARS1, WDR12, YBX1, YTHDF1, ZC3H12A, ZC3H4, ZC3H7A, ZCCHC14, ZFP36, ZFP62, ZFR, ZMAT1, ZNF239, ZNF385A
Column: 12935_2021_2031_MOESM1_ESM.xls-RBP_table-representative_family_member
Caption: Based on the data reported by Gerstberger et al. in 20**1**  Additional file 1. The summary of RBPs and their details

Genes (1477): A1CF, AAR2, AARS1, AARS2, AARSD1, ABCE1, ABCF1, ABCF2, ABT1, ACIN1, ACO1, ADAD1, ADAD2, ADAR, ADARB1, ADARB2, ADAT1, ADAT2, ADAT3, AEN, AFF1, AFF2, AFF3, AFF4, AGFG1, AGO1, AGO2, AGO3, AGO4, AIMP1, AIMP2, AKAP1, AKAP17A, AKAP8, AKAP8L, ALKBH1, ALKBH5, ALKBH8, ALYREF, ANG, ANGEL1, ANGEL2, ANKHD1, ANKRD17, APEX1, API5, APOBEC1, APOBEC2, APOBEC3F, APOBEC3G, APOBEC3H, APOBEC4, APTX, AQR, ARHGEF28, ARL6IP4, ASCC1, ASH1L, ATXN1, ATXN1L, ATXN2, ATXN2L, ATXN7, AUH, AZGP1, BARD1, BAZ2A, BAZ2B, BCDIN3D, BCLAF1, BICC1, BMS1, BOLL, BOP1, BRCA1, BRIX1, BUD13, BYSL, BZW1, BZW2, C11orf68, C1D, C1QBP, C2orf15, CACTIN, CALR, CALR3, CANX, CAPRIN1, CAPRIN2, CARHSP1, CARS1, CARS2, CASC3, CCAR1, CCAR2, CCDC59, CCDC86, CCNT1, CCNT2, CD2BP2, CDC40, CDC5L, CDK5RAP1, CDK9, CEBPZ, CELF1, CELF2, CELF3, CELF4, CELF5, CELF6, CHERP, CHTOP, CIRBP, CLASRP, CLK1, CLK2, CLK3, CLK4, CLP1, CMSS1, CMTR1, CMTR2, CNBP, CNOT1, CNOT10, CNOT11, CNOT2, CNOT3, CNOT4, CNOT6, CNOT6L, CNOT7, CNOT8, CNP, COG8, CPEB1, CPEB2, CPEB3, CPEB4, CPSF1, CPSF2, CPSF3, CPSF4, CPSF4L, CPSF6, CPSF7, CRNKL1, CRYZ, CSDC2, CSDE1, CSTF1, CSTF2, CSTF2T, CSTF3, CTIF, CTU1, CTU2, CWC15, CWC22, CWC27, CWF19L1, CWF19L2, DALRD3, DAP3, DARS1, DARS2, DAZAP1, DAZL, DBR1, DCAF13, DCP1A, DCP1B, DCP2, DCPS, DDX1, DDX10, DDX17, DDX18, DDX19A, DDX19B, DDX20, DDX21, DDX23, DDX24, DDX25, DDX27, DDX28, DDX31, DDX39A, DDX39B, DDX3X, DDX3Y, DDX4, DDX41, DDX42, DDX43, DDX46, DDX47, DDX49, DDX5, DDX50, DDX51, DDX53, DDX54, DDX55, DDX56, DDX59, DDX6, DDX60, DDX60L, DEK, DENR, DGCR8, DHX15, DHX16, DHX29, DHX30, DHX32, DHX33, DHX34, DHX35, DHX36, DHX37, DHX38, DHX40, DHX57, DHX58, DHX8, DHX9, DIABLO, DICER1, DIMT1, DIS3, DIS3L, DIS3L2, DKC1, DNAAF2, DNAAF6, DNAJC17, DNAJC21, DND1, DNMT1, DNMT3B, DNTTIP2, DQX1, DRG1, DRG2, DROSHA, DUS1L, DUS2, DUS3L, DUS4L, DUSP11, DXO, DYNC1H1, DYNLL1, DZIP1, DZIP1L, DZIP3, EARS2, EBNA1BP2, EDC3, EDC4, EED, EEF1A1, EEF1A2, EEF1B2, EEF1D, EEF1E1, EEF1G, EEF2, EEF2K, EEFSEC, EFTUD2, EIF1, EIF1AD, EIF1AX, EIF1AY, EIF1B, EIF2A, EIF2AK1, EIF2AK2, EIF2AK3, EIF2AK4, EIF2B1, EIF2B2, EIF2B3, EIF2B4, EIF2B5, EIF2D, EIF2S1, EIF2S2, EIF2S3, EIF3A, EIF3B, EIF3C, EIF3D, EIF3E, EIF3G, EIF3H, EIF3I, EIF3J, EIF3K, EIF3L, EIF3M, EIF4A1, EIF4A2, EIF4A3, EIF4B, EIF4E, EIF4E1B, EIF4E2, EIF4E3, EIF4ENIF1, EIF4G1, EIF4G2, EIF4G3, EIF4H, EIF5, EIF5A, EIF5A2, EIF5AL1, EIF5B, EIF6, ELAC1, ELAC2, ELAVL1, ELAVL2, ELAVL3, ELAVL4, EMG1, ENDOG, ENDOU, ENDOV, ENOX1, ENOX2, EPRS1, ERAL1, ERI1, ERI2, ERI3, ERN1, ERN2, ESF1, ESRP1, ESRP2, ETF1, EWSR1, EXO1, EXOG, EXOSC1, EXOSC10, EXOSC2, EXOSC3, EXOSC4, EXOSC5, EXOSC6, EXOSC7, EXOSC8, EXOSC9, EZH2, FAM120A, FAM120B, FAM120C, FARS2, FARSA, FARSB, FASTK, FASTKD1, FASTKD2, FASTKD3, FASTKD4, FASTKD5, FAU, FBL, FBLL1, FBXO17, FCF1, FDXACB1, FIP1L1, FMR1, FRG1, FTO, FTSJ1, FTSJ3, FUBP1, FUBP3, FUS, FXR1, FXR2, FYTTD1, G3BP1, G3BP2, GAPDH, GATC, GCFC2, GEMIN2, GEMIN4, GEMIN5, GEMIN6, GEMIN7, GEMIN8, GFM1, GFM2, GLE1, GNL1, GNL2, GNL3, GNL3L, GPATCH1, GPATCH4, GPATCH8, GPKOW, GRSF1, GRWD1, GSPT1, GSPT2, GTF2F1, GTF3A, GTPBP1, GTPBP10, GTPBP2, GTPBP3, GTPBP4, GUF1, H2BC12L, HABP4, HARS1, HARS2, HBS1L, HDLBP, HEATR1, HELZ, HELZ2, HENMT1, HEXIM1, HEXIM2, HINT3, HNRNPA0, HNRNPA1, HNRNPA1L2, HNRNPA2B1, HNRNPA3, HNRNPAB, HNRNPC, HNRNPCL1, HNRNPD, HNRNPDL, HNRNPF, HNRNPH1, HNRNPH2, HNRNPH3, HNRNPK, HNRNPL, HNRNPLL, HNRNPM, HNRNPR, HNRNPU, HNRNPUL1, HNRNPUL2, HSPA14, HTATSF1, IARS1, IARS2, IFIH1, IFIT1, IFIT1B, IFIT2, IFIT3, IFIT5, IGF2, IGF2BP1, IGF2BP2, IGF2BP3, IGHMBP2, ILF2, ILF3, IMP3, IMP4, INTS1, INTS10, INTS12, INTS2, INTS3, INTS4, INTS5, INTS6, INTS7, INTS8, INTS9, IPO11, IPO13, IPO4, IPO5, IPO7, IPO8, IPO9, IREB2, ISG20, ISG20L2, ISY1, JAKMIP1, KARS1, KAT8, KGD4, KHDC1, KHDC1L, KHDRBS1, KHDRBS2, KHDRBS3, KHNYN, KHSRP, KIN, KPNB1, KRR1, L1TD1, LARP1, LARP1B, LARP4, LARP4B, LARP6, LARP7, LARS1, LARS2, LAS1L, LCMT2, LENG9, LIN28A, LIN28B, LONP1, LRPPRC, LRRC47, LRRFIP1, LRRFIP2, LSG1, LSM1, LSM10, LSM11, LSM12, LSM14A, LSM14B, LSM2, LSM3, LSM4, LSM5, LSM6, LUC7L, LUC7L2, LUC7L3, LUZP4, MAEL, MAGOH, MAGOHB, MAK16, MARS2, MATR3, MAZ, MBNL1, MBNL2, MBNL3, MCTS1, MECP2, MEPCE, METTL1, METTL14, METTL25B, METTL2A, METTL2B, METTL3, METTL5, MEX3A, MEX3B, MEX3D, MIF4GD, MKRN1, MKRN2, MKRN3, MOV10, MOV10L1, MPHOSPH10, MPHOSPH6, MRPL1, MRPL10, MRPL11, MRPL12, MRPL13, MRPL14, MRPL15, MRPL16, MRPL17, MRPL18, MRPL19, MRPL2, MRPL20, MRPL21, MRPL22, MRPL23, MRPL24, MRPL27, MRPL28, MRPL3, MRPL30, MRPL32, MRPL33, MRPL34, MRPL35, MRPL36, MRPL37, MRPL38, MRPL39, MRPL4, MRPL40, MRPL41, MRPL42, MRPL43, MRPL44, MRPL46, MRPL47, MRPL48, MRPL49, MRPL50, MRPL51, MRPL52, MRPL53, MRPL54, MRPL55, MRPL9, MRPS10, MRPS11, MRPS12, MRPS14, MRPS15, MRPS16, MRPS17, MRPS18A, MRPS18B, MRPS18C, MRPS2, MRPS21, MRPS22, MRPS23, MRPS24, MRPS25, MRPS26, MRPS27, MRPS28, MRPS30, MRPS31, MRPS33, MRPS34, MRPS35, MRPS5, MRPS6, MRPS7, MRPS9, MRRF, MRTO4, MSI1, MSI2, MSL3, MTFMT, MTG1, MTHFSD, MTIF2, MTIF3, MTO1, MTPAP, MTRF1, MTRF1L, MTRFR, MVP, MYEF2, N4BP1, NAA38, NAF1, NANOS1, NANOS2, NANOS3, NARS1, NARS2, NAT10, NCBP1, NCBP2, NCBP2L, NELFE, NFX1, NGDN, NHP2, NIFK, NIP7, NKRF, NMD3, NOA1, NOB1, NOC2L, NOC3L, NOC4L, NOL10, NOL11, NOL12, NOL3, NOL7, NOL8, NOL9, NOLC1, NOM1, NONO, NOP10, NOP14, NOP16, NOP2, NOP56, NOP58, NOP9, NOVA1, NOVA2, NPM1, NPM2, NPM3, NR0B1, NSA2, NSRP1, NSUN2, NSUN3, NSUN4, NSUN5, NSUN6, NSUN7, NUCLEOLIN, NUDT16, NUDT16L1, NUDT21, NUFIP1, NUFIP2, NUP153, NUP42, NUTF2, NXF1, NXF2, NXF2B, NXF3, NXT1, NXT2, NYNRIN, OAS1, OAS2, OAS3, OASL, PA2G4, PABPC1, PABPC1L, PABPC1L2A, PABPC1L2B, PABPC3, PABPC4, PABPC4L, PABPC5, PABPN1, PABPN1L, PAIP1, PAIP2, PAIP2B, PAN2, PAN3, PAPOLA, PAPOLB, PAPOLG, PARK7, PARN, PARP1, PARP12, PARP4, PARS2, PATL1, PATL2, PCBP1, PCBP2, PCBP3, PCBP4, PCF11, PDCD11, PDCD4, PDCD7, PDE11A, PDE12, PEG10, PELO, PES1, PHAX, PHF5A, PHRF1, PIH1D1, PIH1D2, PIN4, PINX1, PIWIL1, PIWIL2, PIWIL3, PIWIL4, PLD6, PLRG1, PNLDC1, PNN, PNO1, PNPT1, PNRC2, POLDIP3, POLR1E, POLR1G, POLR2A, POLR2B, POLR2D, POLR2E, POLR2F, POLR2G, POLR2H, POLR2I, POLR2J, POLR2J3, POLR2K, POLR2L, POLRMT, POP1, POP4, POP5, POP7, PPAN, PPARGC1A, PPARGC1B, PPIE, PPIH, PPIL3, PPIL4, PPP1R10, PPP1R8, PPRC1, PPWD1, PQBP1, PRDX1, PRIM1, PRKDC, PRKRA, PRORP, PRP4K, PRPF18, PRPF19, PRPF3, PRPF31, PRPF38A, PRPF38B, PRPF39, PRPF4, PRPF40A, PRPF40B, PRPF6, PRPF8, PRR3, PRSS50, PSIP1, PSMA1, PSMA6, PSPC1, PSTK, PTBP1, PTBP2, PTBP3, PTCD1, PTCD2, PTCD3, PTGES3, PTGES3L-AARSD1, PTRH1, PTRH2, PTRHD1, PUF60, PUM1, PUM2, PURA, PURB, PURG, PUS1, PUS10, PUS3, PUS7, PUS7L, PUSL1, PWP2, QKI, QRSL1, QTRT1, R3HCC1, R3HCC1L, R3HDM1, R3HDM2, RAE1, RALY, RALYL, RAN, RANBP17, RANBP2, RANBP6, RARS1, RARS2, RAVER1, RAVER2, RBBP6, RBFOX1, RBFOX2, RBFOX3, RBM10, RBM11, RBM12, RBM12B, RBM14, RBM15, RBM15B, RBM17, RBM18, RBM19, RBM20, RBM22, RBM23, RBM24, RBM25, RBM26, RBM27, RBM28, RBM3, RBM33, RBM34, RBM38, RBM39, RBM4, RBM41, RBM42, RBM43, RBM44, RBM45, RBM46, RBM47, RBM48, RBM4B, RBM5, RBM6, RBM7, RBM8A, RBMS1, RBMS2, RBMS3, RBMX, RBMX2, RBMXL1, RBMXL2, RBMXL3, RBMY1E, RBPMS, RBPMS2, RC3H1, RC3H2, RCL1, REPIN1, REXO1, REXO2, REXO4, RIGI, RIOK1, RIOK2, RIOK3, RNASE1, RNASE10, RNASE11, RNASE12, RNASE13, RNASE2, RNASE3, RNASE4, RNASE6, RNASE7, RNASE8, RNASE9, RNASEH1, RNASEH2A, RNASEH2B, RNASEH2C, RNASEK, RNASEL, RNASET2, RNF113A, RNF113B, RNF17, RNGTT, RNH1, RNMT, RNPC3, RNPS1, RO60, RP9, RPF1, RPF2, RPL10, RPL10A, RPL10L, RPL11, RPL12, RPL13, RPL13A, RPL14, RPL15, RPL17, RPL18, RPL18A, RPL19, RPL21, RPL22, RPL22L1, RPL23, RPL23A, RPL24, RPL26, RPL26L1, RPL27, RPL27A, RPL28, RPL29, RPL3, RPL30, RPL31, RPL32, RPL34, RPL35, RPL35A, RPL36, RPL36AL, RPL37, RPL37A, RPL38, RPL39, RPL39L, RPL3L, RPL4, RPL41, RPL5, RPL6, RPL7, RPL7A, RPL7L1, RPL8, RPL9, RPLP0, RPLP1, RPLP2, RPP14, RPP21, RPP25, RPP25L, RPP30, RPP38, RPP40, RPS10, RPS11, RPS12, RPS13, RPS15, RPS15A, RPS16, RPS18, RPS19, RPS19BP1, RPS2, RPS20, RPS21, RPS23, RPS24, RPS25, RPS26, RPS27A, RPS27L, RPS28, RPS29, RPS3, RPS3A, RPS4X, RPS5, RPS6, RPS7, RPS8, RPS9, RPSA, RPUSD1, RPUSD2, RPUSD3, RPUSD4, RRBP1, RRP1, RRP12, RRP15, RRP1B, RRP36, RRP7A, RRP8, RRP9, RRS1, RSL1D1, RSL24D1, RSRC1, RTCA, RTCB, RTF1, RUVBL1, RUVBL2, SAFB, SAFB2, SAMD4A, SAMD4B, SAMHD1, SAP18, SARNP, SARS2, SART1, SART3, SBDS, SCAF1, SCAF11, SCAF4, SCAF8, SCO2, SECISBP2, SECISBP2L, SEPSECS, SERBP1, SETD1A, SETD1B, SETD7, SETX, SF1, SF3A1, SF3A2, SF3A3, SF3B1, SF3B2, SF3B3, SF3B4, SF3B5, SFPQ, SFSWAP, SHQ1, SIDT1, SIDT2, SKIC2, SKIC8, SLBP, SLC4A1AP, SLIRP, SLTM, SLU7, SMAD1, SMAD2, SMAD3, SMAD4, SMAD5, SMAD6, SMAD7, SMAD9, SMG1, SMG5, SMG6, SMG7, SMG8, SMG9, SMN2, SMNDC1, SND1, SNIP1, SNRNP200, SNRNP25, SNRNP27, SNRNP35, SNRNP40, SNRNP48, SNRNP70, SNRPA, SNRPA1, SNRPB, SNRPB2, SNRPC, SNRPD1, SNRPD2, SNRPD3, SNRPE, SNRPF, SNRPG, SNRPN, SNUPN, SNW1, SOD2, SON, SPATS2, SPATS2L, SPEN, SRA1, SRBD1, SREK1, SRFBP1, SRP14, SRP19, SRP54, SRP68, SRP72, SRP9, SRPK2, SRRM1, SRRM2, SRRM3, SRRM4, SRRT, SRSF1, SRSF10, SRSF11, SRSF12, SRSF2, SRSF3, SRSF4, SRSF5, SRSF6, SRSF7, SRSF8, SRSF9, SSB, SSU72, STAU1, STAU2, STRAP, STRBP, SUB1, SUGP1, SUGP2, SUPT4H1, SUPT5H, SUPT6H, SUPV3L1, SURF6, SUZ12, SWT1, SYF2, SYMPK, SYNCRIP, TAF9, TARBP1, TARBP2, TARDBP, TARS1, TARS2, TARS3, TBCE, TBL3, TCERG1, TCOF1, TDRD1, TDRD10, TDRD12, TDRD15, TDRD3, TDRD5, TDRD6, TDRD7, TDRD9, TDRKH, TEFM, TEP1, TERT, TEX13A, TFAM, TFB1M, TFB2M, TFIP11, TGS1, THG1L, THOC1, THOC2, THOC3, THOC5, THOC6, THOC7, THRAP3, THUMPD1, THUMPD2, THUMPD3, TIA1, TIAL1, TIPARP, TLR3, TLR7, TLR8, TMSB15B, TNPO1, TNPO2, TNPO3, TNRC6A, TNRC6B, TNRC6C, TOE1, TOP1, TOP3B, TPR, TRA2A, TRA2B, TRDMT1, TRIM21, TRIM25, TRIM56, TRIM71, TRIT1, TRMT1, TRMT10A, TRMT10B, TRMT10C, TRMT11, TRMT13, TRMT1L, TRMT2A, TRMT2B, TRMT44, TRMT5, TRMT6, TRMT61A, TRMT61B, TRMU, TRNAU1AP, TRNT1, TRPT1, TRUB1, TRUB2, TSEN15, TSEN2, TSEN34, TSEN54, TSFM, TSLIG3A, TSLIG3B, TSLIG3C, TSN, TSNAX, TSR1, TSR2, TSR3, TST, TTF2, TUFM, TUT1, TXNL4A, TXNL4B, TXNRD3, TYW1, TYW2, TYW3, TYW5, U2AF1, U2AF1L4, U2AF2, U2SURP, UBA1, UBA52, UBAP2, UBAP2L, UBTF, UHMK1, UNK, UNKL, UPF1, UPF2, UPF3A, UPF3B, URB1, URB2, URM1, USB1, USP10, USP39, UTP14A, UTP14C, UTP15, UTP18, UTP20, UTP23, UTP3, UTP6, VARS1, VARS2, WARS1, WARS2, WBP4, WDR12, WDR3, WDR36, WDR4, WDR43, WDR46, WDR5, WDR83, WRAP53, XAB2, XPO1, XPO4, XPO5, XPO6, XPO7, XPOT, XRCC6, XRN1, XRN2, YARS1, YARS2, YBX1, YBX2, YBX3, YRDC, YTHDC1, YTHDC2, YTHDF1, YTHDF2, YTHDF3, ZC3H10, ZC3H11A, ZC3H12A, ZC3H12B, ZC3H12C, ZC3H12D, ZC3H13, ZC3H14, ZC3H15, ZC3H18, ZC3H3, ZC3H4, ZC3H6, ZC3H7A, ZC3H7B, ZC3H8, ZC3HAV1, ZC3HAV1L, ZC3HC1, ZCCHC13, ZCCHC14, ZCCHC17, ZCCHC2, ZCCHC24, ZCCHC3, ZCCHC7, ZCCHC8, ZCCHC9, ZCRB1, ZFC3H1, ZFP36, ZFP36L1, ZFP36L2, ZFR, ZFR2, ZGPAT, ZMAT2, ZMAT3, ZMAT5, ZNF106, ZNF239, ZNF326, ZNF346, ZNF385A, ZNF473, ZNF579, ZNF598, ZNF622, ZNF638, ZNF768, ZNFX1, ZNHIT6, ZRANB2, ZRSR2
Column: 12935_2021_2031_MOESM4_ESM.xls-RBP_genes_with_mutation-Gene_name
Caption: mutation data of 8930 CRC samples were downloaded from COSMIC website (https://cancer.sanger.ac.uk/cosmic) (Additional file **4**)  Additional file 4. The gene mutation data of 8930 CRC samples from the COSMIC website

Genes (27): CWC25, DAZ1, DAZ2, DAZ3, DAZ4, DDX52, EIF3CL, GAR1, LSM7, MRM1, MRPL45, POLR2J2, RBMY1A1, RBMY1B, RBMY1D, RBMY1F, RBMY1J, RDM1, RPL36A, RPS14, RPS17, RPS27, RPS4Y1, RPS4Y2, SMN1, TAF15, TRMT112
Column: 12935_2021_2031_MOESM4_ESM.xls-RBP_genes_without_mutation-Gene_name

Genes (42): BCLAF3, CAVIN1, CNOT9, EEF1AKMT2, EIF2S3B, ESS2, GATB, INTS11, INTS6L, MARF1, MEX3C, MRM2, MRM3, MRPL57, MRPL58, MTERF4, MTREX, NAA38, NCBP3, NOCT, NOL6, NOP53, PUM3, PYM1, QTRT2, RAMAC, RIDA, RPS17, RTL3, SF3B6, SNU13, SPOUT1, SRPRA, STN1, TENT2, TENT4A, TENT4B, TENT5A, TUT4, TUT7, UTP11, VARS2
Column: 12935_2021_2031_MOESM4_ESM.xls-RBP_genes_undetected-RBP_genes_undetected_mutation

Genes (228): A1CF, ABCE1, AIMP2, ALYREF, APOBEC1, AZGP1, BOP1, BRCA1, BRIX1, BYSL, BZW1, BZW2, C1QBP, C2orf15, CALR, CAPRIN1, CARHSP1, CCDC86, CPSF3, CSTF2, DARS2, DCAF13, DDX21, DDX27, DKC1, EBNA1BP2, EEF1B2, EEF1E1, EEF1G, EFTUD2, EIF1AX, EIF2AK1, EIF2S2, EIF3C, EIF3CL, EIF3I, EIF3M, EIF4E, EIF5A, EIF6, EMG1, ERN2, ESRP1, ESRP2, EXO1, EXOSC3, EXOSC4, EXOSC5, EZH2, FARSA, FARSB, FBL, FTSJ1, G3BP1, GAPDH, GAR1, GEMIN6, GNL3, GNL3L, GRWD1, GSPT1, GTF3A, GTPBP10, GTPBP4, HELZ2, HENMT1, HNRNPA1, HNRNPA3, HNRNPAB, HNRNPF, IGF2BP2, ILF2, INTS7, KARS1, LSM4, LSM5, LSM7, MAGOHB, MARS2, MBNL3, MCTS1, METTL1, MEX3A, MRPL13, MRPL14, MRPL15, MRPL17, MRPL19, MRPL3, MRPL30, MRPL37, MRPL42, MRPL48, MRPS12, MRPS23, MRPS28, MRPS33, MRPS34, MRPS35, MRTO4, MSI2, NARS2, NAT10, NHP2, NIFK, NIP7, NOB1, NOL10, NOLC1, NOP14, NOP16, NOP58, NPM1, NPM3, NUCLEOLIN, NUDT21, NUFIP1, NUTF2, NXT1, NXT2, OAS1, OAS2, OAS3, OASL, PA2G4, PABPC1, PARP4, PES1, PNO1, POLR1G, POLR2D, POP1, POP7, PPIH, PRIM1, PRKDC, PRORP, PRPF19, PRPF40A, PRPF6, PTBP3, PTGES3, PTRH2, PTRHD1, PUM3, PUS1, PUS7, RAE1, RAN, RBM47, RCL1, RDM1, RNASEH2A, RNASET2, RPF2, RPL12, RPL18, RPL22L1, RPL26L1, RPL27A, RPL29, RPL36, RPL36A, RPL37, RPL39, RPL41, RPL8, RPLP0, RPP25, RPP40, RPS18, RPS19, RPS2, RPS21, RPS3, RPS4X, RPS6, RPS7, RPS9, RRBP1, RRP1, RRP12, RRP7A, RRP9, RRS1, RSL1D1, RUVBL1, RUVBL2, SERBP1, SF3B3, SLBP, SND1, SNRPB, SNRPB2, SNRPD1, SNRPD2, SNRPD3, SNRPE, SNRPF, SNRPG, SNU13, STRBP, SUB1, SYNCRIP, TFAM, TFB2M, TGS1, THOC3, TOP1, TRMT10C, TRMT6, TRUB1, TRUB2, TSFM, TSN, TST, TTF2, URB2, UTP14A, UTP18, VARS1, WDR12, WDR3, WDR4, WDR43, XPOT, YARS2, YRDC
Column: 12935_2021_2031_MOESM2_ESM.xls-Abnormal_expression_of_RBP_gene-Up-regulation
Caption: expressed genes in CRC samples were collected on the Gene Expression Profiling Interactive Analysis **2**  Additional file 2. The abnormally expressed RBPs and RBPs related to CRC survival

Genes (71): ADARB1, ADARB2, AFF3, AKAP8L, CAPRIN2, CAVIN1, CELF6, CIRBP, CLASRP, CLK1, CLK2, CLK4, CPEB1, CSDC2, CTIF, DDX17, DDX3Y, DZIP1, DZIP1L, EEF1A2, EIF4E3, ENOX1, FBXO17, IGHMBP2, INTS6L, LARP6, LUC7L, LUC7L3, MYEF2, NOVA1, NXF1, PAN2, PCBP3, PEG10, PPARGC1B, PRPF39, PRPF40B, PTBP2, QKI, RBFOX2, RBFOX3, RBM20, RBM24, RBM38, RBM5, RBM6, RBMS1, RBMS3, RBPMS, RBPMS2, RNPC3, RPL39L, SAMD4A, SAMHD1, SIDT2, SMAD9, SNRPN, SRRM2, SRSF11, SRSF5, SUGP2, TARS3, TDRD10, TNRC6A, TUT4, U2AF1L4, UNKL, ZCCHC24, ZFC3H1, ZFP36, ZFP36L1
Column: 12935_2021_2031_MOESM2_ESM.xls-Abnormal_expression_of_RBP_gene-Down-regulation
Caption: expressed genes in CRC samples were collected on the Gene Expression Profiling Interactive Analysis **2**  Additional file 2. The abnormally expressed RBPs and RBPs related to CRC survival

Genes (296): ABCA7, ADAMTS6, AEBP1, AGAP9, AHNAK2, AIP, AKAP12, ANKAR, ANKK1, ANKRD18B, ANKRD24, ANKRD36, ANKRD6, ANO7, APC2, ARHGEF25, ASTE1, ATOH1, ATP2A1, ATP6V1C2, ATP8B1, ATPAF1, B3GNT6, B4GALNT2, BAALC, BBOX1, BEST2, BGLAP, BGN, BPI, C11orf52, C16orf96, C1QTNF4, C20orf203, C3orf18, C6orf15, CALB2, CAPRIN2, CASP6, CATSPER1, CATSPERB, CAVIN1, CBLN2, CCBE1, CCDC136, CCDC154, CCDC200, CCDC47, CCER2, CCT6A, CDH4, CERCAM, CFAP65, CHMP7, CLDN11, CLEC18B, CLEC2L, CLHC1, CNN1, CNOT7, COG2, COL4A6, COLEC11, COQ2, COX6A1, COX7A2, CPEB1, CPT1C, CPT2, CRIP2, CRLF1, CRYAB, CRYBA4, CS, CSDC2, CSGALNACT2, CTF1, CUZD1, CWC15, CYB5R4, CYP19A1, CYP2E1, DCPH1, DCT, DDOST, DEMA1, DND1, DNM1, DSCAML1, EFNA2, EGFL8, ELFN1, ELOVL4, ENO2, ENO3, ENPEP, EPO, ESCO2, ESRRB, EXOC3L4, FAM234B, FAP, FASTKD2, FGF14, FGF5, FH, FSTL3, FTCD, FZD3, GABRD, GAST, GDE1, GDF15, GIPC2, GJB7, GNPNAT1, GRSF1, GSR, H2BC18, HCN2, HDGFL3, HOOK1, HOXC4, HOXC6, HOXC8, HSPA1A, HSPA1L, HSPB2, IDE, IFITM10, IGSF8, IKBKG, INAFM1, INSC, INSL3, ITLN1, KBTBD11, KCNAB2, KCNJ14, KCNMB3, KIFC3, KLF17, KPNA2, KRTAP5-1, KYAT3, LBX2, LDAH, LDLRAD2, LEP, LGALSL, LIPT2, LRRC26, LRRC59, LRRN4, MACC1, MAK, MAPKAPK3, ME2, MEGF6, METTL25B, MFN2, MFRP, MFSD2A, MGP, MMP23B, MRPL19, MRPL37, MRTFB, MSANTD1, MYCBP, MYL9, NAT1, NAT2, NDC1, NEK8, NGF, NIFK, NKAIN2, NME9, NMNAT1, NOTCH4, NPIPB8, NPL, NTF4, NTM, NTN5, NUDT10, NXNL2, ODAD1, OLFM2, P4HA3, PAGE2B, PANX2, PARM1, PARS2, PC, PCOLCE2, PDE10A, PDE12, PEDS1-UBE2V1, PIAS1, PLAG1, PLPPR2, POFUT2, POSTN, PPA2, PPARGC1A, PPFIA4, PPP1R18, PRAM1, PROCA1, PRORP, PRSS53, PTGS2, R3HCC1L, RASA4B, RCN3, REEP2, REP15, RETNLB, RGS17, RGS5, RIMKLB, RIPOR1, ROPN1, RPL3L, RPP14, RRM2, RYR2, SACS, SALL1, SAMM50, SBSN, SCG2, SCN3B, SCRG1, SCRT1, SDHC, SENP8, SETD4, SFRP2, SGCG, SHANK1, SLC4A3, SLC5A10, SLC6A1, SLCO4A1, SLF2, SMARCD3, SMCO3, SMIM45, SNX31, SPAG8, SPINK4, SPOCK1, SRD5A2, SSBP3, STX1B, SULT1B1, SYN1, TCHH, TESC, TIMM17A, TMEM191C, TMEM233, TMEM272, TMEM47, TMEM59L, TMEM61, TMEM86B, TMEM91, TNNT1, TNNT2, TPM2, TRIM74, TTC38, TTC9B, TUBA1C, TUBA8, UBE2D2, UBXN8, UQCRC1, UQCRFS1, UQCRQ, UTP18, WASHC1, WDR86, WFDC10B, XPO7, YRDC, ZFP30, ZFYVE27, ZNF248, ZNF33A, ZNF594, ZNRF3
Column: 12935_2021_2031_MOESM2_ESM.xls-COAD-OS-table_survival-Gene_Symbol
Caption: expressed genes in CRC samples were collected on the Gene Expression Profiling Interactive Analysis **2**  Additional file 2. The abnormally expressed RBPs and RBPs related to CRC survival

Genes (326): ABCA7, ABCB5, ABCE1, ACSBG2, ADAD2, ADAMTS18, ADAMTS5, ADCYAP1R1, ADGRB3, AEBP1, AFAP1L1, AKAP12, AKR7A3, ALDH1A3, AMELX, AMPD3, ANGPTL1, ANGPTL2, ANKRD18B, ANKRD22, ANKRD6, ANO3, ANOS1, ANTXR1, ANXA6, AQP2, ARHGEF25, ARL13A, ARL4C, ASF1B, ASIC4, ATOH1, ATP13A2, ATP5F1D, ATP7A, ATP8A2, AVPR2, BCO1, BEX1, BGLAP, BGN, BICC1, BRD4, C14orf119, C14orf132, C1QTNF4, C1QTNF9B, C1orf115, C6orf15, CALU, CAND2, CAPNS1, CASP6, CASP7, CAVIN1, CCBE1, CCDC184, CCNJ, CD248, CDKN2A, CDYL2, CEBPA, CFAP65, CFAP74, CHST10, CIMIP2C, CLDN11, CLDN20, CLIP3, CLK4, CNTN6, CNTNAP1, COG1, COL11A2, COL1A2, COL8A1, COMT, COQ2, CPEB1, CPNE8, CPT1C, CR1L, CRELD1, CRIP2, CRISPLD2, CRLF1, CRYAB, CRYBA4, CSDC2, CSGALNACT2, CSRP1, CTC1, CTHRC1, CUZD1, CXCL10, CXCL11, CYYR1, DACT1, DACT3, DBN1, DDR2, DDX59, DFFB, DHRS2, DNAJC25-GNG10, DOCK11, DOK7, DPYSL5, DRGX, EEF2, EEPD1, EFCAB13, EIF2B5, ELOVL2, ELOVL4, ENDOU, ENO2, ENO3, ERVK3-1, EVX2, EXOC3L4, FAM124B, FAM171B, FAM229B, FAM234B, FAM50A, FAM90A1, FAP, FBXO36, FBXO6, FGF14, FILIP1, FLNA, FUT1, FZR1, GAL3ST4, GASK1B, GAST, GCM1, GFAP, GLIS2, GNG10, GPR146, GPRASP2, GPX3, GREM1, GRK7, GSDME, H2BC18, HAND2, HCN2, HEY2, HEYL, HOXA2, HOXA4, HOXB7, HSPB7, HSPB8, IGFBP5, IL1B, ISLR, IVNS1ABP, JAZF1, JPH2, KATNAL1, KCNH3, KLF12, KLF16, KLF7, KLHL30, LAMP5, LEP, LGALS7B, LIF, LMBRD1, LRBA, LRRN4, LURAP1, LYPD5, MAB21L2, MAK, MAP6, MCOLN3, MED26, MEGF9, MEIS1, MEIS3, MEX3B, MFGE8, MMP14, MPDZ, MRPL34, MSRB3, MTARC2, MTREX, NAALAD2, NAB2, NALCN, NCKAP5L, NDUFA12, NECAB1, NEMP2, NLE1, NLGN1, NOG, NOX4, NPIPB9, NPTX1, NPTXR, NTM, NUDT10, NUDT11, NXNL2, NXPH4, OARD1, ODAD1, ORAI3, OSBPL8, P4HA3, PARP6, PCDHB5, PCDHB6, PDLIM7, PHF1, PHF14, PHGR1, PJA1, PLA1A, PLAG1, PLN, PLXNA4, PNMA8B, POGLUT1, PON2, PPFIA4, PRELP, PREX2, PRG4, PRKD1, PRL, PRPSAP2, PRSS33, PTPRM, PTPRN, PTPRZ1, QKI, RBMS1, RBPMS2, RGS5, RHOQ, RIMKLB, RIPOR1, RNF180, ROPN1, RPH3A, RTL8A, RUFY2, RUNX1, RUNX2, S1PR3, SCARA3, SCARF2, SCG2, SCNN1B, SEMA3A, SEMA3D, SESN3, SGCE, SH3RF1, SH3TC2, SIX4, SKAP1, SLC29A4, SLC4A3, SLFNL1, SLIT2, SLITRK5, SMIM10, SMYD2, SNCG, SNED1, SNTB1, SOX11, SPOCD1, SPOCK1, SPON2, SSU72, STON1, SULF1, SURF1, TAP1, TFEB, TGFBI, TGFBR1, THBS2, THSD7A, TIE1, TIGD2, TIMP4, TLE6, TMEM47, TNNT1, TNS1, TRAF5, TRAPPC2B, TREML2, TRIM36, TRIM5, TSC22D3, TUBB4A, TXLNB, UBA52, UNC93A, WASF1, XCL2, ZDHHC15, ZFC3H1, ZFP69B, ZNF154, ZNF157, ZNF25, ZNF449, ZNF532, ZNF593, ZNF843, ZSCAN23
Column: 12935_2021_2031_MOESM2_ESM.xls-COAD-RFS-table_survival-Gene_Symbol
Caption: expressed genes in CRC samples were collected on the Gene Expression Profiling Interactive Analysis **2**  Additional file 2. The abnormally expressed RBPs and RBPs related to CRC survival

Genes (281): AARSD1, ABHD18, ACSM1, ACTR8, ADD3, AGBL2, ALG10, ALG10B, ANKRD27, ANKS1A, APPL2, ARFGEF2, ARID5A, ARL14EP, ARL17A, ART5, ATAD5, ATAT1, ATF7IP2, ATP10B, ATP6V0B, ATP8A1, ATP9A, ATPSCKMT, AVL9, B3GNT3, BAG2, BBLN, BCL2L14, BECN1, BEND3, BKGD, BLOC1S2, BLTP3A, BOD1, BRCA1, CBFA2T2, CCAR2, CCDC191, CCNC, CD63, CD8B2, CEP43, CEP57, CFAP99, CFC1, CHCHD6, CHERP, CLDN20, CLNS1A, CLP1, COG7, COX11, CREBZF, CWC25, DCAKD, DCP1A, DDX27, DIDO1, DIRAS3, DKC1, DLX1, DMAC2L, DNAH12, DUSP18, EIF2S2, ERI2, ERLIN2, ETF1, FAM184B, FANCF, FASTKD3, FBF1, FBXL20, FBXO34, FHIP1A, FITM2, FRYL, FUT4, FZD3, GALNT3, GAR1, GART, GCAT, GHDC, GINS4, GLCE, GNL3, GPANK1, GPR143, GPX3, GSPT1, HACL1, HEMK1, HEMK2, HOOK2, IFITM10, IHH, INPP5J, IQCB1, IQCH, ITCH, IZUMO2, JARID2, KAT2A, KCTD13, KCTD14, KDM1B, KHSRP, KIF3B, KIF4B, KIR2DS4, KLK6, KRT5, LDHAL6A, LGALS9C, LIPT1, LRRC19, LRRC31, LY6K, LZTFL1, MAP3K6, MAPK14, MBTD1, MCTP2, MED17, METTL2A, MFHAS1, MFSD8, MGAT4B, MOCS3, MRE11, MRPL45, MRPL49, MSH5, MSL1, MTMR4, NCAPD3, NCR3LG1, NEURL2, NHERF4, NICN1, NLE1, NR1I2, NR2C2, NSUN7, NUDT12, NUP160, ORC3, OSBPL2, OSER1, PARP4, PAXBP1, PDP2, PDSS2, PEX12, PEX14, PLAGL2, PLXNB3, PMS2, POFUT1, PPFIBP2, PPP1R10, PPP1R14C, PPP1R2B, PRELID3B, PRG4, PRP4K, PTMS, PTPRU, QTRT2, R3HDML, RAD50, RBM11, RCHY1, RFXAP, RLN1, RMI1, RNF214, RPS13, RRAD, RXRB, S100A13, SAPCD1, SCNM1, SDR42E1, SEC31B, SH3RF2, SHLD2, SHPRH, SHROOM2, SIRT5, SLC25A21, SLC27A3, SLC35A3, SLC35B3, SLC4A2, SLC5A12, SLC9A2, SOX18, SP5, SPATA17, SPATA25, SPIN2B, SPMIP4, SRPK1, STAG2, STAT5B, STX16, SYCP2, TAF4, TAF4B, TBC1D32, TCF24, TDP1, TEFM, THRA, TIA1, TLCD4-RWDD3, TMEM218, TMEM45B, TOM1L1, TP53I3, TPRG1, TRAPPC10, TRMT13, TSSK6, TTC12, TTC17, TTF2, TUBE1, USP30, USP42, USP49, UVSSA, VAPB, VAV3, VHL, VWA5A, WDR3, WDR48, WDR59, WDR5B, WRN, XRCC6, YAE1, ZBED8, ZBTB26, ZBTB44, ZC3H12D, ZDHHC21, ZKSCAN8, ZNF100, ZNF177, ZNF202, ZNF253, ZNF283, ZNF311, ZNF324B, ZNF33B, ZNF395, ZNF420, ZNF438, ZNF493, ZNF500, ZNF559-ZNF177, ZNF561, ZNF587, ZNF589, ZNF607, ZNF620, ZNF737, ZNF74, ZNF774, ZNF830, ZNF852, ZNHIT3, ZSCAN12, ZSCAN32, ZSWIM1, ZSWIM8
Column: 12935_2021_2031_MOESM2_ESM.xls-READ-OS-table_survival-Gene_Symbol
Caption: expressed genes in CRC samples were collected on the Gene Expression Profiling Interactive Analysis **2**  Additional file 2. The abnormally expressed RBPs and RBPs related to CRC survival

Paper: PMC8244213 (part 2 of 3)
